Paper: PMC7943595
Gene lists read by software from the paper's tables and supplementary files (Rummagene). Names were converted to human gene symbols, whatever the organism studied; row order is not kept.

Column: 41467_2021_Article_21812.nxml--Variant
Genes (6): NALCN, BCL2L13, SHMT2, MOAP1, PMVK, VPS53
